Paper: PMC11951547
Source: Rummagene, which extracts columns of genes from supplementary tables. Genes are given as human symbols even where the study used another organism, and not in the table's order.

Column: 12885_2025_Article_13948.nxml-Table_2-GeneName
Genes (9): ACACB, ANKRD13D, C1orf159, CERS4, DMPK, LLGL2, MMP23B, SHROOM2, SPEG
